Gene lists read by software from the paper's tables and supplementary files (Rummagene). Names were converted to human gene symbols, whatever the organism studied; row order is not kept.

Genes (5): FABP1, PNPLA2, LIPE, CD36, FAS
Column: ijms-15-01374.nxml--Unnamed_0
Caption: one week while supplementations with alanine or leucine did not reduce ACCα expression significantly (**Table 1**)  Relative gene expression levels of liver and white adipose tissue proteins from ten weeks old male C57BL/6 mice fed different diets with an adequate (AP), a high (HP) or an adequate protein concentration supplemented with l-alanine (AP + A) or l-leucine (AP + L) for one week [19] 1,2LiverACCαCD36FASL-FABPEpididymal white fatATGLHSL

Paper: PMC3907874
